Paper: PMC13234819
Source: Rummagene, which extracts columns of genes from supplementary tables. Genes are given as human symbols even where the study used another organism, and not in the table's order.

Column: v1.xml-Table_5-Gene
Genes (9): CCDC43, DTL, HROB, PSME3, TIMELESS, TOP2A, TUBG1, TUBG2, VPS25
